Gene lists read by software from the paper's tables and supplementary files (Rummagene). Names were converted to human gene symbols, whatever the organism studied; row order is not kept.

Genes (17): RPS26, RPS25, RPS19, RPS5, RPS20, RPS27, RPS28, PSMD1, RPS18, RPS16, RPS29, RPS15, RPS23, RPS21, RPS24, RPS13, RPS17
Column: PRO-33-e4824-s001.docx-1-IMGT_numbering
Caption: have used for antibody humanization and generation of synthetic antibodies by phage display (Table **S1**)  DATA S1: Supporting Information  Click here for additional data file

Paper: PMC10731619
